Paper: PMC4671656
Gene lists read by software from the paper's tables and supplementary files (Rummagene). Names were converted to human gene symbols, whatever the organism studied; row order is not kept.

Column: pone.0144518.s006.xlsx-Sheet1-Codon
Caption: codon, is 2.9 times that TTA (8%). The detailed codon preference was shown in **S2 Table**  The codon usage of O. meyeriana transcripts.(XLSX)  Click here for additional data file
Genes (11): ATM, CAT, GAA, GCA, GCG, GGCT, GLS, GLYAT, GUCY2C, QPCT, TGM2
